Paper: PMC13601592
Gene lists read by software from the paper's tables and supplementary files (Rummagene). Names were converted to human gene symbols, whatever the organism studied; row order is not kept.

Column: 41467_2026_77161_MOESM8_ESM.xlsx-Figure_6c-TET2
Genes (7): DNMT1 DNMT3A DNMT3B TDG TET1 TET2 TET3
